Paper: PMC11187317
Gene lists read by software from the paper's tables and supplementary files (Rummagene). Names were converted to human gene symbols, whatever the organism studied; row order is not kept.

Column: ERJ-01518-2023.nxml-TABLE_2-Gene
Genes (13): AQP1, KDR, ENG, BMP10, SMAD9, ABCC8, EIF2AK4, BMPR2, KCNK3, GGCX, GDF2, SOX17, KLK1

Column: ERJ-01518-2023.nxml-TABLE_3-Gene
Genes (10): CAV1, BMPR2, ACVRL1, KCNK3, SOX17, ABCC8, CPS1, SMAD9, NOTCH3, ATP13A3
